Paper: PMC8692905 (part 2 of 5)
Source: Rummagene, which extracts columns of genes from supplementary tables. Genes are given as human symbols even where the study used another organism, and not in the table's order.

Column: thnov12p0910s11.xlsx-FB2_var-Supplementary_Data_Table_10_Variable_genes_within_clusters
Caption: Supplementary table 10  Click here for additional data file
Genes (2298): PDK4 MDH1 GPHRA KLF4 ITGA4 S100A9 RPL19 CCDC186 GPLD1 HIPK2 CCNH DIMT1 CDH13 PDIA4 POLK PCOLCE2 NAV2 TOMM22 CORO1C AREG HELLS PITRM1 COQ3 USP10 CCT6A GAR1 CREBZF GPX8 ABI3BP PPM1G CPD MRTO4 NCOA1 CCDC80 DPY19L1 YIPF6 OLA1 CAB39L DHX40 SELENOW FZD8 ASB8 ITGA11 AP1AR TOGARAM1 OFD1 SLC25A44 HBA1 ZDHHC9 TALDO1 NOP58 SRPRB ATG5 DOCK6 LRRC32 DNTTIP2 MCMBP GGT5 RANBP9 CKS1B PRELP LSM7 RRP15 MRFAP1L1 ALDH6A1 CXCL8 HLA-B FN1 HSPH1 TOP2A TPCN1 DUSP22 RHBDF1 CRYBG3 PTGES3 G0S2 FBXO9 GRIPAP1 PTGS2 POLR3H RNF126 ANGPTL4 A2M NR4A2 PTMA DENND5A CLIC2 UNG UBE2Z GNG12 PPP6C CSNK2B TMOD3 CAMTA1 FGF2 GDF11 DYNC1H1 PEAK1 PRG4 ARSJ RACK1 VPS13C TXNL4A CREG1 ADD3 MINDY2 BCL2A1 RPS25 TRIM27 SYNGR1 LTBP4 MTERF3 DCTD MAGOHB HSPE1 EMC1 SLIT3 FAM13B MRPL40 RBPJ FCHO2 CST3 ZNF791 SMAD7 AKAP9 EMC7 MICOS10 SERBP1 TSLIG1 C19orf53 TMED9 ABLIM1 OMD ATRAID GHR SLC7A11 INTS13 ADAMTSL3 ARID5B SSX2IP PKD1 ATP6V1F PCDH18 HMGB1 CXCL3 SEMA4A RBFOX2 MRPL41 RPL7 GASK1B DMXL1 TSPAN14 S100A8 DHRS12 MACROH2A1 LRRC8A HSP90AA1 SPTBN1 ATP5ME MCAM PARP1 MSANTD3 SERP1 GTF3C6 EIF3I NBR1 CD83 EXOSC8 PRDX3 LMAN1 H4C3 RPS16 NACA PVR SUDS3 AGFG1 CCNYL1 STK3 AIP PDE6D NENF DUT HNRNPC MTLN TAF3 GRSF1 CD164 TIMM13 ERH MBNL2 OSER1 VPS35 EAPP CD34 PAICS MAP1A ZNF267 CSGALNACT2 CDK5RAP2 NFX1 TMEM33 LIPG HNRNPUL1 SETBP1 NT5E RPS29 HADHB SH3BP4 RPL39L DLC1 DCTPP1 RPS21 MAP3K4 OAF CSDE1 DDX24 ITGBL1 TMEM50B MRPL52 POSTN PEA15 RNF24 MCM4 SNX30 ADAM12 MRPL54 CERT1 MTFR1L CCN2 HACD3 PSMC6 ATP2B1 HK1 PPP2R2A SYNPO2 RPL34 DNAJC2 CLN6 TIMM22 ANXA4 GTF3A CPEB4 MNDA ATP5F1C ALDH1L2 RCN2 CYP1B1 SLC11A2 RAC1 UTP11 PFDN2 PTPN1 USP15 RGS16 SLC3A2 SERPINE1 FNDC3B CCDC66 NDUFAF4 VPS41 MRPL48 VARS1 MBD2 ACKR4 ATP10D RPS3 YWHAH AUP1 IFI27 SERPING1 ACADVL ACTB SF3B5 RPL24 AP2M1 GNG5 TMED7 ANTXR1 SNRPF OSTC PSMA7 TUBB TRIM2 EMB EEF1E1 C1S KIF20B FLNC CDV3 GNLY MYH11 ATP5PB KMT2E WASF2 IDS HSD17B11 ACTC1 ZFAND5 COL12A1 IARS2 RPSA DCXR RUVBL1 STX7 SRF FCER1G ECD SMAD5 ELOB GMFG PRDX6 ZC3H6 SEC13 NOAZFP SNRPB2 CXCL5 ACSL4 POLR3E COA3 ZFAND2A KLHL18 PHF6 SNRPE FLT1 FOXN3 DDR2 PSMB1 TIMM8B ABCA8 HIPK1 CLDN5 TMEM126B TMEM59 SLC39A7 SLC40A1 RBMS1 PSMD1 PI16 CCNI SCRG1 TAF10 SYNM RBM12 TRIR EVI2B SMAD9 PLEKHB2 PHLDB2 GOLGA4 STX17 RPS18 SNX1 RDH10 HEY1 COX7A2 CREBRF ALDH2 TSPAN7 BOLA3 G3BP2 SOCS3 RIF1 GUCD1 COL14A1 ZMPSTE24 ADAMTS1 NELFE DUSP6 FOXJ3 IFIT3 KTN1 IGFBP3 MRPS23 PSMC4 GNAI3 COPS5 ARID4A BUD23 SRSF2 FNIP1 SLC39A6 UQCC2 CLMP ANXA1 LSM5 MORF4L2 RPL4 CLTA TRA2B PYROXD1 CFLAR COPB1 EIF2AK4 PA2G4 FBLN5 LAP3 PPP1CC RABGAP1 PPIF DCAF10 LTV1 RPS23 CNIH4 SLC39A14 EHD1 SEPTIN10 POLE4 MBNL1 PLXNC1 GPRC5A CDC73 CCT5 MRPS18C DOCK4 SELENOO SEC61G GOLGA3 ATP5F1E DAXX RPL11 GOLIM4 CCDC18 NSMCE1 ADD1 SAT1 BOLA2B CLU CKS2 PREX2 GPALPP1 SFRP2 C3 LAMA2 CTSF CHMP4B EML4 COMMD9 LYVE1 EIF4E HSPA4 NUCLEOLIN RBM26 PNRC2 JAK2 PTTG1IP NHERF1 CCDC146 CTNNAL1 PPIL1 MKNK1 USP42 SLC25A5 EIF3J PRRX1 CRELD2 TULP4 URI1 EEF1AKMT1 ATP5MC1 ANKRD40 FCGR3A ME3 AMMECR1 ZNF644 SERTAD1 NAA10 PRKAA1 NAP1L1 TNFRSF1B TNC KRT10 TDP2 CRISPLD2 DCAF7 ADH1C COX6A1 OGFRL1 GPR155 PSMD11 CEP164 CDC123 MRPL57 AHI1 MRPL33 LCP1 PPIL4 COPB2 UPP1 SPOCK1 TBC1D20 PLAUR SHISA3 NPY1R POLR3K KIAA0232 NBPF19 EIF5B DDAH1 GADD45GIP1 RPL3 ACTR3 CD276 POGLUT3 TARDBP GSPT1 SPARCL1 DLD BRIX1 NINJ1 UROS MLF2 YIPF4 WASF3 ZFP36 UBR5 WASHC3 CRISPLD1 ADH1B BCL10 GNL2 GABPB2 RPL39 EGR3 SOX4 AFG3L2 SEPTIN11 PNKD PELI1 DFFA MEF2A SELENBP1 EBF2 CYTIP LEPROTL1 PCLAF RPS24 UBE2T EPS15 SET HSP90B1 GINM1 PODN HAS2 HSPA13 CRY2 CHRDL1 OTUD7B GLG1 SNTB2 IER3IP1 RASA1 SPARC FLRT2 CCT3 SAMSN1 HLA-DRB5 RUFY3 SMC5 FARSB EPHB4 EXOC1 BTG1 CHD9 CKB SFRP4 GPR183 PPME1 SERPINE2 SLA ADAP1 LMO4 NFKBIZ AGTRAP C1orf122 FBLN1 UBE2R2 HBA2 CCSER2 LRRK2 S100A16 DUSP2 IL1R2 PRPF4 TRIM4 CACYBP ARFGEF1 MANF PTPRC RYBP WDR26 THBS1 SNX7 SLC25A3 LRPAP1 HYCC2 PHTF1 PTPRS RNASEH2B NOL10 FTH1 ZEB2 RHOA AK6 MRPS18B CHCHD5 CDC42 JOSD1 MRPL13 SKAP2 CEP162 PARD3 RNF141 NFIB TXNIP CCT8 PSMD8 PHLDA1 SSH2 ACIN1 LDHB SLC12A2 MTIF3 SSU72 VAMP8 SIRAL2 EWSR1 RAB34 SLMAP PRKRIP1 DPCD AKR1B1 IGSF10 USP25 USP14 MCM6 HBD PKD2 USP33 OGFOD1 NPM1 NONO MTX2 TOMM20 PMP22 PARD3B SCRN1 TMEM87B CMSS1 CTSH CAAP1 CAPZA2 EMP3 PXDN DHRS3 MFAP4 DTL SLPI MED6 CPEB2 SEH1L PALLD CCND3 PLOD2 KDELR2 ARHGAP10 LSM4 TMBIM4 OSMR KLF6 RPLP2 MAGED1 MRPS15 DYNC2H1 SERPINB1 RAP1GDS1 CTSB PROCR VSTM4 CSKMT FYB1 ADA YPEL3 CSNK2A2 TENT5A AIRIM TMPO PSMB4 SYAP1 EVI5 PCMTD1 DDX50 AIMP1 RNPS1 SVIL DUSP1 TLR3 COL1A1 RPA2 METAP2 SLC37A3 NTRK2 EOGT RHOT2 AZI2 MSL1 LAPTM5 TTPAL AMD1 N4BP2L1 JPT1 EPB41L2 SPHK1 CNDP2 NUDC NECAP2 FAU OXR1 TMEM98 CYSTM1 RMDN1 GPX3 MRPL36 FOSL1 TOMM7 PLXDC2 FLNA PAPSS2 CD69 MSC NRP1 CHORDC1 SRP72 NAV3 MAD2L2 ZBTB35 RHOB PPP1R14B DCP1A ASH1L MAEA NCLN HIGD2A SSPN BNC2 EMILIN1 FAM50A ATAD3A IGFBP6 DKK1 TPI1 ASCC1 ENO1 SCARF2 RARRES1 RPL18 TRIM69 KEAP1 CD86 GADD45B SF3A3 PBDC1 DCTN6 PSME2 SURF4 IL7R CLCN3 VMA21 BHLHE41 COPG1 MT1E IGF2 UBE2J1 MLF1 RASSF4 EEF1A1 COL4A4 FIBIN LIMS1 PIAS1 SLC26A2 CYP20A1 FAS NCOA7 ARL6IP5 B4GALT1 HNRNPAB AEN GLO1 SOWAHC RRAD ST13 MEGF6 PLA2R1 ME2 FIGN DVL3 NCK1 CHURC1 SIRT1 FEZ1 NOL7 F10 CHD1 COL5A2 HTRA3 ANAPC4 TAOK1 DIAPH1 FBN1 COMP ZFP36L2 TFB2M FAM180B DDX21 ECHDC2 STK38L ATP5MK NXF1 MYO9B GTF2F2 ECM2 SQSTM1 CXCR4 CEBPG LY96 SIAH2 RPL37A GNB4 POLR2K NES FYTTD1 PUF60 FCGRT ABRACL AP3S2 DYRK4 ANXA2 MSN HPF1 SOS2 PTPRF FSTL1 ATF3 MRPS5 CREB1 CCL3L3 CCL20 MNAT1 SCN7A TMTC1 MAP3K13 TCF7L2 MS4A6A STT3B TYROBP GLIPR2 STX2 TSHZ2 COMMD6 CHM TCF4 MYL6 SRP19 STEAP2 FAM120A PTS PDIA6 TYMS SACS HYOU1 LXN PLEKHA4 NDUFA12 PDCD10 CXCL14 MT1X XG TNFAIP2 SAR1A WDR31 ARL5A ANAPC11 SLC9A9 EXOSC4 APOL3 NCAPG2 MTPN TLN2 AKNA UQCRQ LCP2 TMEM70 PTGIS COASY CD93 IMP4 RPS6 TIMMDC1 MRPL1 EFHD2 PFDN1 FXYD5 PLSCR1 FKBP4 GSN MRPS25 TIMP1 ARHGEF12 RILPL2 WDR75 TRIOBP ADPGK MARCO AR ELOVL5 SPTAN1 MTIF2 MAP3K5 DNAJC10 RPN1 SELENOT DYNLT1 TP53I13 CHD4 RPS28 PIK3R5 CTSK SEPHS2 CNIH1 TSPAN8 HIRIP3 KPNB1 ALAS1 RPL21 ARHGAP29 APEX1 VPS36 CTSS TOR1A ARL8B IP6K2 NRAS SOD2 RAPGEF2 P4HA2 IGFBP7 MRPL28 SETD3 RSPO3 PPIG TCOF1 LRRFIP2 STARD3NL NDUFS6 PIGP CCNDBP1 SNRNP35 FAM177A1 SPCS1 NMI UQCRHL SPCS2 HNRNPA1 PLCD3 ZBTB44 STAMBP DHCR24 JUNB AZIN1 PEPD RPL26L1 TWSG1 CRK PTBP1 GLUL SSRP1 MXRA8 GGNBP2 PTPN21 FH NFE2L2 RGS1 TIMP2 KHDRBS1 DNAJC8 ANKRD50 S100B TM2D2 SLC16A1 SLC71A2 MYH10 NCAPH2 IFITM2 BZW2 PPID MPHOSPH10 RPL38 CPSF6 RO60 MCM8 DEK BCAT1 LTAP1 STK17A EEF2 ALDH18A1 PCNP SMARCE1 TARS1 RPL7L1 PRMT2 TMEM107 WDR33 RPS17 PANX1 PSMB6 SMC4 TMEM176B RPL13A SAFB ADM NFIA SFRP1 MAGT1 SDHD LHFPL6 GGA3 SPAG16 PLEKHH2 PAXIP1 COTL1 SDHAF3 MDN1 TPT1 MDK GSTM5 RPL8 MRPL24 BEX3 CTHRC1 CCT2 DLG1 HINT1 COLEC12 LGI4 STRAP DPYD PRSS23 UBE2A EMP1 TGFBI PPAT RPS26 EIF4G3 MRPL47 ZNF431 TIPARP PHLDB1 MYL12A PPP2R5C C2orf76 BTBD1 OAZ1 NBL1 CIB1 XBP1 CXCL1 UGP2 ETV6 PSMC2 SDK1 PRKAR2A PERP RPL10A GBP2 TMEM208 LAMB2 PSMB2 CYFIP1 EIF5 ENTPD4 EZR DMD DSTN SAMHD1 CNST ZNF362 RBMS3 SLC7A1 HMOX1 MYO6 HSPA1A NDUFS3 SNAP23 MAP4K4 NME1 RAB1A SSBP1 FKBP3 LSM10 C7 PLRG1 NSD3 ATP5F1B RHEB ITGA8 RPL31 SMN2 ACLY TBPL1 MTCH1 ARIH1 CALU FAM91A1 DDX49 POLR2M SNRPA1 METTL1 EIF5AL1 RSRC2 ECHDC1 SNRNP200 HBP1 MEA1 OPTN RGL1 FNBP1L GALM EIF4EBP1 CAMLG SCO1 GRHPR GSTM3 KANK2 CD163 RNASEH2C WWC2 MLEC IL10RB TMEM167A RWDD1 ZNF614 HSPB8 CPE CCN1 ACVR1 MCF2L NEXN RIGI GPATCH11 BBX SGK1 LGMN UAP1 TXN IFNAR1 YIF1A FBLN2 AHNAK VIT NDUFA9 PPP4R1 CNOT4 ETV1 SELENOS SMAP2 POLR2I SLBP ABCA6 GON4L ARHGAP18 RER1 PTP4A2 IL1R1 RPS4X DPY19L4 LARS1 NARS1 GHITM AP1S2 PPP2R5E PRPS1 AURKAIP1 RUVBL2 RPS5 PLAC9 PDPN DNMT1 NOTCH2 THBD SELENOF DUSP5 ZNF518A CNOT9 SMIM15 BOP1 RPL18A COL3A1 FBLIM1 KIFAP3 PTEN RASSF5 YIPF5 PFN2 RPL35 ATP13A3 ATP5MC3 PITHD1 TOMM5 ZNF704 RABAC1 DPM3 RRP12 UBA52 ARPC5L COPS4 TGM2 FOXK2 ADAMTS5 HERC4 COXFA4 SUSD6 TMEM123 PDCL3 RBM28 MTURN GGA2 KPNA6 EMILIN2 SEC61B MYL9 CCL4L2 SH3PXD2B CDK11B LIMA1 NCOA4 MRPL22 ITGAX UACA ABL1 ANGPT1 TNFSF13B TEX261 AGGF1 PDGFRL NUP155 TOMM70 RARS1 FILIP1L PSMB3 TTLL12 SAMD4A HP1BP3 TRIP6 RPS2 BICC1 ANP32A TOB2 FERMT2 POLD2 PDCD11 METTL5 DNAJA2 FBXO25 TXLNA APOD MTF2 UGGT1 SAR1B RNF6 POLR3D RALA PHLDA2 RBM6 RELT BIRC3 PTPRE PSMA5 ENSA SLC36A4 NKIRAS1 PPL CCND2 UBR1 FKBP1A RNF181 SELENOK EHBP1 RNASE1 UTP20 JMJD6 FBXO7 TBL1X SULF2 PKM PGK1 PLXNA1 MRPL20 LTN1 RICTOR CHMP2B WARS1 ACTR2 RPL9 TWIST2 CD53 CLTC ATP5PF AOC3 CFH SPCS3 VPS29 TMEM14A MRPS33 GDI2 CCN5 M6PR DAZAP1 MICALL1 SCAMP3 AP2S1 ABCA5 NAA50 SRRM1 MED17 GOLT1B UTRN DMXL2 DCUN1D5 TRIP12 NIP7 RBMX MYO9A CCL19 FMO2 CTSL RAD23B NDUFAF2 SCAF8 TCP1 CLINT1 TCEAL9 TPBG AGL IGFBP5 BTBD7 IFT25 DHX15 RPL26 CALD1 FARSA ARMC10 EEF1B2 ACO1 NDUFB3 ADAMTS6 MMP16 SLC2A3 RPL23 CHIC2 EIF3A ZNF302 GPNMB NUTF2 CD320 RABGGTB CDC42EP3 TIMCC COQ4 DIS3 ADI1 TPM3 ROBO3 TLE3 AAK1 MYLK RPL32 GOLGA2 ZFHX3 OSGEP VCF2 MTUS1 THBS2 GLRX DHX9 PRDM6 UQCR10 AKAP12 RAP1B PRRX2 TNKS2 PPP1R18 NEDD9 LAMTOR4 TBC1D16 TLR5 DDB1 SELENOP KIAA0040 DPM1 RHOC PDCD5 VDAC3 C15orf61 TRAK2 TMEM233 RFX2 YKT6 TUBB6 TXNDC17 PRKAB2 CA12 EREG RPL14 OTUD4 LGALS3 ECHS1 TMEM87A ZCCHC24 SERPINF1 CFD PPP1R12B YWHAQ POLR2G TPM1 PGAM1 FBXL12 RPL29 TMOD2 NDUFA3 AGPS NUDT1 FBL NFKBIE HAPSTR1 HEG1 WASHC5 MATN2 HIF1A CBX3 COMMD1 FRG1 KLF13 ATP6V1B2 RPS10 COPS9 COA6 FNDC3A MIER1 DCUN1D1 SHMT2 SPRYD7 SMIM14 FOSB NISCH MRPL3 PNISR CCDC167 PLP1 AP3D1 ITM2B RAD50 GAS6 CD44 ITGB1 IPO5 FGL2 HNRNPDL HNRNPA3 VIM TJP2 CRYAB SOAT1 SIGIRR LHFPL2 CCDC12 FAM120AOS SSR3 SNRPG DDX1 DIPK2A PPWD1 UGDH ABCA9 VAMP5 RRM2 BRI3 TBCA PSMC3 TUBGCP2 CORO7 FRYL ANGPTL1 FABP5 RPL7A PSMD2 PLAT NDRG1 PFKP ANKRD36C DMAC1 PPM1F ITGAV FOXP2 CYTH1 RPSA2 LAPTM4A RPLP0 PPP2CB TMEM176A ANKRD28 GAS1 TYW3 VOPP1 HSPA1B COL4A1 USP12 ACTN1 TCEAL4 MPHOSPH6 IER5 STYX STK25 RARRES2 SPP1 CD59 NOMO2 VRK1 MCM3 GPC3 DCN ARHGAP6 KIDINS220 TFRC S100A13 TMEM39A PDE4B AMBRA1 SDHB RUNX1 LSM6 SLIRP GFRA1 FKBP11 FCF1 UQCRH DDB2 JAGN1 EGFR PWP1 DNAJB2 SOBP TUBA1A NDUFA6 LYRM4 EPAS1 SNRPB FAM174C VEGFA HAND2 SNAI1 WDR36 SLC5A6 RBM8A SGCE N4BP1 C11orf24 TMEM147 ILF3 TSPO MTDH CDC42SE2 IGF2R GPRIN3 OLFML1 HIVEP1 BPNT2 LRRC59 NDRG2 AARS1 ALG8 BAZ2B MAP4K5 APRT ZCCHC10 PFN1 CREB3 NME3 MDM2 RBBP6 FRZB PLEKHA5 CSRP2 OLR1 ANPEP SLIT2 GBP1 RPL6 ING1 C4orf46 WASL MGMT CUL3 UQCRFS1 SGMS1 COL1A2 RCOR3 IFT20 TRPS1 RNF149 CDKN1C MRPL14 DDIT3 OSBPL9 EID1 CNN3 INMT USP9X PRKAR1A ALOX5AP RHBDD2 ABCF1 RAP1A HCLS1 TSPYL2 P3H1 DYNC2LI1 ADAM33 CTNND1 CDC6 TEX10 ATIC RAB11A HSD11B1 EIF3C TCTN1 VCP ADGRE5 MYLIP PDE4D RANBP1 C11orf96 DECR1 GLRX3 RRS1 PLEK EIF3D ITM2A HMGA1 BKGD SH3BGRL3 ENDOD1 ALG5 ARB2A CENPU CDKN3 ODC1 SEC61A1 TMEM45A SRGN MAP2K2 WDR48 SLC5A3 CREM GUCY1A1 CAPZB GLB1 MICU2 INSR PICALM BAZ1A CASK RFX3 PIK3CA RTL8B RRAS2 EXOSC1 ZFAND6 RPL35A NEGR1 SLC39A10 SSR2 ABCA10 PTP4A1 BID RPL12 FAM13A BTF3 ZNF106 HLA-E CD52 AGO3 CBX7 CFHR1 MAPRE1 NOSIP NACC2 PCDH9 IFITM3 FCGR2A DHX8 BTG3 RPS12 OCIAD2 AMOTL1 EBNA1BP2 RPS8 NR4A3 GALNT1 PLEKHO1 FHL1 USPL1 COX7C RPS15 PTPN13 EBF1 IL1RN MX2 NCBP2 CHCHD2 ALDH1A1 MBP TASOR2 TMSB10 NDFIP1 FAM216A PABPC1 SERPINH1 ITPR1 EFNA1 CALCOCO2 CD3D ACOT7 SRA1 PHYH PON2 KCTD10 SUCLG2 PRNP GNPNAT1 ATP5MC2 PTN SNF8 ZC3H12A PPM1K PRKDC ELOVL6 DIP2A NLN TBC1D1 CCDC50 NDUFA11 FGFR1OP2 EPS8 MMP19 ZNRD2 PSMD12 LYPLA1 DTYMK H1-0 GAPVD1 HMGB2 SPDL1 PLGRKT MRPL17 UBE3A NUPR1 MAP3K8 SYF2 GPAT4 DIXDC1 RBM23 CDADC1 ZDHHC16 HIGD1A COL4A3 CFL1 PPIA MRPS16 SEL1L IFI27L2 EPHA3 SNX17 TTLL7 SUN1 ZEB1 HNRNPR YBX1 PID1 MCUR1 ACTG1 YWHAG ATP5MJ ENC1 LUM ZCRB1 CP BIRC5 HSD3B7 RPL22L1 XRCC6 MRPL42 BMAL1 COX7B POLR1C RAF1 APP RSPRY1 PLS3 SYNE2 STK17B COL21A1 POMP DERL1 BASP1 MYOC TMX4 CEBPD C1R TNXB ZFYVE19 TCAF1 CFAP36 DAPK1 SEC11A KCNE4 BOD1L1 SESTD1 HDGF ARL4C DCAF5 DAAM1 DENR ATP6V0B TRIQK TCIM R3HDM1 GORASP2 ZNF503 RRP1 RIN2 MYO1B COX6C THY1 AAMDC TSC1 GALNT7 CTSC TXNDC15 ADNP KARS1 FTL SEMA3C TTC1 SMS MALT1 RPL13 CDH11 RPIA EFNA5 WDR11 LAPTM4B MTFR1 GPATCH4 ARF1 FNIP2 RPN2 MEDAG GJA1 MICU1 PMS1 DIAPH3 STEAP4 TAF2 GUF1 LSM8 MRPS34 FGF7 XPO6 UBA6 OTULINL TOR1AIP2 OTUD1 HLA-DRA NIFK PABPC4 CLIC4 TUFM ATP5F1A MEGF9 ANKRD17 SARAF RHOBTB3 IFT57 EIF3H PRPF6 EXOC4 BRD2 AQP9 PLOD1 CDK12 HECA NIN CCDC93 SCN5A EIF2S2 EIF4G2 ASPN ENOPH1 FBXO32 EFR3A NOP56 DKK3 MTHFD2 PSMD13 CDC37 H2AZ1 TRMT112 PSEN1 SH3BGRL IKBIP ATP5MF BOC GINS2 RASGEF1B ZBTB20 CCL4 SHISA5 SENP6 GADD45A SRM VAT1 ALDOA CEP85L EIF5A PHACTR4 ZFYVE21 LYAR RBM3 DKC1 RPL37 GEM MED29 PSMC5 DCAF13 BRD4 IL1B DPH3 SSBP2 KPNA2 MAPKAPK2 PRCP TAPBPL GMPS HSPD1 ADK PCNT VASH1 MAP3K2 KAT6A TP53I3 TPM4 UQCR11 FAM20A VPS39 TFPI FHOD1 CCL26 PSME4 LMOD1 SPPL2A PPA1 NAA38 DDX17 CSNK2A1 RTL8A EIF4EBP2 EIF2AK3 RGS5 GAP43 GMNN CYP2U1 PTGER4 RCN1 IL33 AIF1 DIO2 ACP1 DUSP23 TPD52L2 CDKN1A SLTM RNF217 RGCC GAB1 ATP5PD MTMR2 DAZAP2 PCNA TLE4 JCAD TRNT1 PRPF38B PUM3 NPPA GGCX HCFC2 ERN1 HLA-DRB1 COL5A1 LRRFIP1 CITED2 APOL1 CKAP4 PCSK5 DRG1 VPS4A RPS27 RGS10 RUFY2 NUP98 TES HSPA8 PGP SULT1A1 TYMP DCAF6 ICE2 SCARA5 SH3GL1 VDAC1 GFM1 MARCHF6 TIMM10 NUP107 IARS1 RPS27A IFI16 ARID1B RPL23A LGALS3BP IKZF1 C5AR1 PCMT1 CCDC91 CHMP3 SMOC2 HAT1 ABCE1 VEGFB SNRPD1 TKT RCC1L LYST WWC3 IGFBP4 CPNE3 CAPZA1 HBB MPRIP CISD3 OST4 ECH1 ZNF92 CYRIB COL6A3 ATL3 STARD7 PSPC1 TANC1 GSTO1 PUS1 TMEM38B IPO7 DAB2 CHCHD1 HSPB1 ECT2 HLA-C PLIN2 MYO5A TNFSF14 STEAP1 CENPK HSPA5 MRPS10 RBM27 ITPRIPL2 DPT MGP LTBP1 FKBP14 HNRNPLL NDUFB7 DERL2 CNTN4 SMARCA4 NCALD UTP3 CPED1 ZNF800 HIKESHI SREK1IP1 WDR1 CAP1 COX5A VEZT ALDH1A3 TPP2 NDUFAB1 PFDN5 KITLG NDUFB1 PIGG MAPK10 ATG3 PTX3 RPF2 TGFBR3 HTATSF1 CUL4A FLAD1 NSA2 EMP2 DYNC1I2 EXOC5 CYBRD1 MDFIC IFI6 CYP4B1 HSPA6 TNFAIP3 UBE2Q2 SUPT16H CPNE1 COA4 GSTM2 RC3H1 C8orf33 N4BP2L2 ZNF207 SLC35B4 RPL5 TIGD2 MAP9 MSRB3 EIF1AX FAXDC2 ANKRD35 RAE1 ZBTB10 CRADD ILF2 TUBG1 RAP2B GPX4 DDOST INTU RAB27A CSF3R PDLIM2 GLRX2 ATOX1 CCNK DHX30 LGI2 NAMPT C21orf91 P4HB HNRNPD ZFX COA5 DHX29 DST MRC1 CDC42BPA INHBA TPGS2 RPA3 UQCRB SAMM50 LOXL1 MRPL55 IMPDH2 RPL27 ZYX TNPO2 TMED2 RPS7 TMEM80 GBP4 NDUFS5 FAM107B PSMA3 TFPI2 RSF1 ITK CMC2 OLFML3 OGN RPS20 RBX1 GTPBP4 VPS16 PPP1CB AFF1 IFITM1 MT2A STARD4 MYL7 KLHL21 CHST12 PSMD14 HUWE1 WNT2B SLC4A7 ARHGEF7 SEPTIN7 MIEN1 LETMD1 ITGA5 HNRNPH1 EIF2B5 SEMA3D FGFR1 MIS18BP1 HNRNPA0 MEX3C ANK2 SRSF1 COL8A1 COPS2 CHD1L C1QBP GLTP LMO3 VBP1 SERPINB2 STMN1 BNIP3L SPART RAN NUFIP2 PTGS1 PRELID3B RPL27A TTC32 PGGT1B ZFHX4 UMPS COX17 SNX9 RTF1 SETX SFT2D1 FABP4 SKIL TCN2 ZFP91 BUB3 DSEL BCL7B NDUFAF8 CNTLN PLAU PCGF5 RBM5 KREMEN1 PMPCB BTG2 PIK3R1 C1RL CD63 RNF213 SLFN5 MRPL35 ZNF331 ADH5 RPL36 BMPR2 ZBTB21 TRIM33 UCK2 ATXN3 CYBB IRF1 TGFB1I1 DCUN1D3 KPNA3 SNRNP48 VASN NFKBIA SMCHD1 PSENEN NOP10 BZW1 DDX3X COG4

Column: thnov12p0910s11.xlsx-FB3_var-Supplementary_Data_Table_10_Variable_genes_within_clusters
Caption: Supplementary table 10  Click here for additional data file
Genes (2238): DHX9 PCGF5 PAM UBL3 ATF7IP IBSP RNF145 PTGR1 FRZB SUPT4H1 UCP2 UBTF TUBB2A BCAP29 NME3 TSC22D1 ISCU NPPA SYNGR2 UGP2 POLE3 UBE2Q1 CNN3 SRP72 POSTN TSPO MPC1 CCL21 FBLN2 ID1 CD83 MDN1 ATP6V1E1 RPL12 CDC37 PPP1R15A RPL31 TMEM192 DIMT1 PLP2 YME1L1 KCNMB1 MRPL52 S1PR3 HACD2 IDI1 IWS1 ARHGEF10 INSIG1 DDHD1 GPR183 WDR18 ASPN PPP1R12B ATP6V1H MRPL47 TM9SF3 SLC3A2 TAPBP CCNDBP1 TP53BP2 SENP7 GNG5 MRPL57 SLPI SPRY1 APOL3 CD53 APOD BCAP31 RPL7 NBEAL1 LSM10 LDHA UBR4 SLC40A1 GCC2 TES PALLD CALR ANXA2 EEF1B2 FOLR2 AP3B1 PCNT RAB6A EFEMP2 GPX3 TREM1 EEIG1 TUBB6 MED29 PLEC CISD1 PTEN INTS1 TXNRD1 GNAI3 SUPT16H MLF2 PDHA1 MAFF RNF7 MAP7D3 FKBP15 CCDC174 PLEKHA4 MRPL42 TNFAIP3 TAGAP SNX3 UBE2H HLA-DPB1 COLGALT1 VDAC3 HSD17B12 FYN CYTL1 GUCY1A1 PLEK DOCK1 SLC25A36 MAML2 SAMSN1 RPS2 RSBN1 COL1A1 N4BP2L1 MCFD2 MAGED2 EFHD2 FCGR3A PI3 S100A6 TOB1 ATP6V1F TAF13 EMILIN2 GOLGA3 DHX8 VAPA SLC14A1 PEAK1 DYNC1LI2 LAMTOR5 RBM12 CAMK2D SLC38A10 RANBP1 TLE4 CMPK1 HCLS1 RFX2 LAMP2 ANGPTL4 SMARCA5 DNAJC8 MTLN NFKB1 ELK3 UQCRC1 PDCD10 IL10RB COL21A1 NICOL1 ERP44 FAM32A ARPC5L PPP1R14A SPP1 SSNA1 FBXL12 SRSF2 SLIT2 STX8 PDPN RNF217 NARS1 MIEN1 KCNK6 RPL27A LAMTOR4 PDS5A TMEM50A TXNDC17 GPRC5A PPP1CC KARS1 ANKRD12 HNRNPC SKIL TCF4 NUFIP2 BCL11B HDGFL3 GGTA1 THBS1 NOTCH2 TMEM160 TNFRSF14 IL1A ZNF148 PUF60 HIPK1 ASXL1 MAN1A2 PHF3 CDC14B ATP6V1G1 C7 ATP1A1 MBNL2 ZNF281 HSBP1 RPLP1 TNFAIP2 SLC1A3 AGAP3 TIGD2 PDLIM3 SPOCK2 DDX10 MT1E SPHK1 HLA-DPA1 NSRP1 IFIT3 COX7B SETDB2 NPM1 WDR1 SYNCRIP CTNND1 AHR LSM7 AOC3 CC2D2A GMPPA PPIP5K2 HBD ZNFX1 FAM177A1 DYNLL2 RPLP0 FUCA2 MFAP5 EIF4B CASC3 ABCA9 NDRG1 SLC20A1 PSMB5 ARL4C PLA2G2A FYB1 HADHB LARS1 HCFC1R1 PNP SPRY2 RPS26 RALA ALX4 ATP5MC3 SRI GNB4 NR2F2 MRPS21 EP300 TRIP12 MAPK1 SLC30A1 MS4A4A ANK3 BAG1 AAMDC RAB7A GNL1 GADD45GIP1 EIF4G2 NUCB2 CS IFITM2 RBBP6 SPC24 H1-0 HMGB2 ARPC1A CDK11B CFL2 CCDC90B GPATCH8 TNPO1 PHF20L1 COTL1 SCOC CAPG PTPRC NRBP1 RHOC WDR31 CINP PKD1 UBE2K ITGAE ABCA8 LIMA1 FN1 PSMB1 EREG MRPS16 LSM5 WNK1 CXCL12 MORC3 ENAH CSRP1 GLUL SUCLA2 SDF4 NR4A2 EIF4E CKS2 RACK1 IMMT PDHB PTK2B MCAM ESD HNRNPDL CYLD TPRA1 STXBP3 FTH1 YIPF5 NDUFB1 CALD1 MRPL55 MAPKAP1 SEPTIN7 FMN1 IL1R2 NOP56 WTAP GNL3 INPP5K MEPCE TIMP2 RAB13 DHRS3 MAP3K8 TRA2B WAPL ITGA5 NOP10 PDIA4 PNPLA8 CXCL1 POP4 CCND3 EFCAB14 TOMM20 LGALS3 ST3GAL3 BCL2A1 TMEM258 RPL3 MCL1 STOM RO60 POP5 SMG1 UPP1 NMD3 RAN ARPC3 NDUFB6 HDGF UROD CHORDC1 SRSF7 FCAR RNASEH2C HP MIB1 HBA1 LGALS1 MCTS1 LMNA HLA-A IFI16 SLC11A1 CCDC88C PITHD1 ORAI2 RPL9 CUL1 RAB32 CRTAP TMEM147 TM2D2 ARL4A THOC7 EPPK1 CYTIP UBE2V2 PPP1R10 CCL2 HSPE1 TNFRSF12A GPATCH2L SNX10 DOCK6 ATP9B PRP4K CHSY1 MT2A SPEG CTNNB1 PLN CCT7 TMEM167A RPS19 APPL1 SMCHD1 UPF2 RAB5A MALSU1 CLTB SLC25A5 EIF6 ITGAV ITGA8 TUSC2 CD8A RBM47 MYH6 ZNF469 NANS NFIC UQCRH CD47 FAM107B COPS5 PLEKHA1 STK4 ZCCHC10 U2SURP IL1RN LMCD1 TFRC ATP6V1B2 TIMM8B TOPORS CTSZ ALYREF PSENEN TTLL7 ITGA10 HPS1 AP1M1 HMGN3 THBD TANK ITGA1 GTF2H1 POLR2I APOE CFD ZFP36L1 ARIH1 FOSB ASAP1 ALDOA IRF7 TIMP1 BMI1 PPP4R2 C9orf78 LST1 FOXP1 SUMO2 TNC ATG2A GABARAPL1 RAB2A GNB1 CASP8AP2 MAPK1IP1L OGN UPF3B GADD45A DUSP3 LAMB1 TRMT61A NOL7 PLEKHO1 PJA2 NUTF2 IRAK2 PPFIBP1 FHL1 PLK2 TRA2A ISG20 PPP1R12A ITSN2 ITPRIPL2 PLIN2 RPL37 STARD7 PCM1 SPOP NSUN4 ATP5ME PLA2G5 ITIH5 AURKAIP1 IER2 FAM162A SOCS3 EIF3A EIF1AX KBTBD2 TMEM47 SULF1 LGALS3BP CAV1 SERPINH1 PRDX4 PUM3 TGFB1 IFT25 ARPC1B PIGT CTSS A2M MTAP HMGN1 SIK2 SLCO3A1 VEZF1 EIF3H HYCC1 CHI3L1 REEP5 MAP3K20 AZIN1 CD99 TOP2B AHSA1 UFD1 CACYBP MAPRE2 GLUD1 RPL23A INO80D CSPP1 C1QC LACTB RPA2 PIGS C1GALT1C1 HERC4 UTP11 VPS53 FOXC1 ANKH MXRA8 FCGRT RALGAPA1 BZW1 KDM5A KIAA0232 CNIH4 DEF8 PRKG1 ATP11B MED4 VMP1 TRAPPC4 HSPA6 RHOJ CD52 SCUBE3 FCGR3B CEBPB RBM39 SSR2 LMO4 ZNG1F CNDP2 ITGB1 EVI2B EXOC5 TNRC6C TIMM13 STAU1 METTL16 RPL14 CEBPG NEMF CLINT1 HERPUD1 PPIG ADCY4 SF3B5 SAR1B ARHGAP5 MICAL1 SEC22B LYRM4 SNRPC COL5A1 MFAP4 CFL1 TMF1 TGFBR3 RPS6KA3 CHML AP1G1 SEPTIN4 YAP1 BRD8 ADH1B NAGK MAN1A1 SNRNP200 COX17 CLMN CMTM3 DDX3X SERPINB9 PSMD3 RAP1B SLC39A6 SNX1 BCAT1 HDAC7 NPC2 ARL5B LTBP2 RPS7 TMEM230 DCTD NXF1 TOX4 CHCHD2 ZC3H6 EIF3D SH3BP2 TMEM263 IDH2 ARAP2 WDR13 BTAF1 CLK1 POMP UBE2R2 DDX3Y FSCN1 CTSH TMEM219 PPIE SUPT5H ACADVL C1orf162 RPL7A SEPTIN9 SERPINE2 DYRK1A RGS2 MYH10 ATG12 HSPD1 CYFIP2 ANPEP S100A16 ATOSA TMED4 PSAP SSBP1 LUC7L3 DERL1 PRG4 IRAK3 ATP5F1D TRIM7 CRACD C1QBP MRPS5 FOXS1 METTL26 ARID5A COL6A3 SCD TPRKB MPDZ YTHDF2 WDFY3 ITGA7 YWHAZ SRSF5 BRI3 FKBP2 CD93 KLF6 DERL2 CAPZB S100A10 KTN1 ABI3BP EPB41L3 SLC35E3 PRRC2C CTSD JARID2 EIF2AK2 EIF2A IGFBP5 GPNMB ID4 STT3B RPL21 SSR1 HTRA3 PRKCB KPNA4 IL1R1 BAZ1A SLC2A3 NFIA EDEM1 VCAN CHCHD5 TALDO1 IGF2R CGGBP1 PPIL4 IK CNOT7 REX1BD SSR4 CLMP ATP5PO OXR1 ARL2 ODC1 UBE2Z ITGB2 ARID5B NDUFA12 PHLDA2 ATP5MK CHTOP GPR137B GALNT1 NDUFS6 ACTB TPM3 RHEB DNMT1 HUWE1 LPCAT1 TSHZ2 SESTD1 DIP2A TBC1D5 ACKR1 CYBA NONO SLIRP AEBP1 MSC NUCLEOLIN ATM RIPOR1 PSMA7 RAC1 USP7 PSMD2 CFLAR PIK3C2A SAFB2 SNX9 BRD1 TMEM14C SNX27 FMO2 MDM2 MYL9 TCEAL3 CKB PDE5A TXN EAF1 TTL SOS2 ITGB5 AMPD3 BEX3 PSEN1 SORBS2 PLEKHB2 PQBP1 RSU1 HLA-C DCTN4 CCRL2 MEF2A SLFN5 TMT1A CRELD2 RB1 CLCN3 LHFPL6 MEGF6 RPL15 DUT CDC25A NDUFAF2 TRIM25 ADGRE5 WDR26 TRPM7 MARCKS NFE2L1 EI24 TSTD1 IL7R RBM23 RPS4X SDC4 SYNE1 EZR SMDT1 MYO9B MFSD2A ARRDC3 ZNF438 DDX46 SDHB RPL36 GPRASP1 SGCB MAFB LARP7 PLAC9 INHBA ATAD2B PPBP MPP1 TGOLN2 SCN5A RTCA C14orf119 USP53 MYL2 ARL3 ATXN3 PDCD6IP NINJ1 RNF130 PMAIP1 FAM177B IL6ST ATP5PB RCAN2 AQP9 HSPA8 FNBP1L MNDA TNS1 CYP1B1 ID2 ECHDC2 SEC11C PXDC1 MXI1 UBE2D3 TGFBI BRPF3 VMA21 TAOK1 NCAPH2 THRAP3 RUNX3 COX14 HNRNPAB OCIAD2 SERPINE1 GTPBP4 STX7 NMT2 SWAP70 KIF22 XPO6 CPT1A RPSA2 RSL1D1 SNRPE RGS5 RPS27A NFKBIA AP3D1 CSRP2 DST TYMP C1orf52 VCP RPL24 ZNF217 TTN NDUFA3 RCOR3 PSIP1 MGLL RSRC2 PFDN4 ATG3 RHOU SH3KBP1 ITM2B COL1A2 PABPC4 HNRNPA3 TCEAL4 PDIA3 LIMCH1 PDCD6 PRELP PRMT2 TGM2 RALBP1 MAST4 RAD21 SARAF HLA-E MMP9 YBX3 PDLIM5 SSPN KDM2A PIM1 BAG3 CPEB4 KIDINS220 SYNPO2 ZNF302 KLF3 REL RBBP8 UBA2 FILIP1 ZKSCAN1 SCAPER LYPLA2 SMARCA1 PDGFRB MCRIP1 RNF114 ANGPT2 TMEM120A IFITM1 ATP2B1 PKIG CCL4L2 BZW2 RSRC1 IL32 KDSR IFITM3 H3-5 COPS2 MYH11 GGA2 APOC1 GAK STOML2 F3 UBE2E1 SLMAP NDUFS4 RGS1 GOLM1 PPP2CA TNFSF14 ECH1 ATXN1 AOPEP PIK3R5 BUD23 MAPKAPK2 LTBP1 SKP1 ADAM9 B2M PABPC1 DNPH1 BID SERPINA1 UGCG UFM1 MTSS1 KMT2E NOL8 MSR1 PARK7 PDE1A GABARAPL2 ROCK1 MARCO TNIP1 PSMA3 YTHDF3 CCL4 DAD1 PSMD11 MTHFD2 ARPC4 RPS29 P2RX4 ATP6V1D CYTH1 TPM4 FABP3 SMARCA4 YIF1A LCP1 HTATSF1 SGCA DYNC1I2 DNM1L CRIP2 HDDC2 ANKRD28 CHFR NOP58 PSMB6 SRGN PACSIN2 ARPC2 LRRFIP1 FAM204A CD58 NCOR1 POLR2K HSP90B1 RHOA MIDEAS TRIB1 TXNL4A SNRPG NCBP2 DBI HERC1 RAB11A ZNF26 ESM1 BTN3A2 WBP11 IMP4 ATP13A3 LOX DDX39A ZNF451 RYBP HPRT1 EPS8 PSMC4 QRICH1 RPL35 FILIP1L RPS19BP1 LAPTM5 VIM IER3 CD69 FOXP4 S100A9 XRCC5 PSME1 RAB27A SIRPA IL15RA NUBP2 EDF1 ARL1 DIAPH1 TIA1 STAT5A USP15 NUDT1 USP1 VPS26A HSP90AA1 GUK1 CUTA PSMB8 EML4 SNRPB2 TGFB1I1 MCM6 UPF3A CYC1 CCDC66 LAMP1 SRRM2 PELI1 ATOX1 BAG6 ANP32A AKR1C2 RPS12 HNRNPH1 RAB3GAP2 EDIL3 G0S2 PRCP RELA NAXE NCF4 INO80 WDR11 ENO1 RPS28 RAD23B ATP5F1E PAICS FABP4 IBTK DOCK5 HSPA1A CHMP1B CHMP2B LGMN DPY30 RABGAP1 APEX1 NET1 EHD1 PPTC7 PIK3AP1 EIF3K MYL12A SUGT1 CARD16 TOR1AIP2 SELENOM B4GALT5 OAZ2 BIRC3 YWHAG TTC3 RAB31 ADNP CCDC12 PEBP1 PRUNE2 MRFAP1 PMEPA1 CAV2 PSMA5 KCNK17 HNRNPA1 NRP2 CD163 EGR3 DPP8 APRT CCDC80 LIMS1 GAB1 WWC2 ZMAT2 PGLS PPA1 NAA50 TGIF1 HLTF FURIN COX7A1 GEM MAEA PSME4 NFIL3 CHD7 ANAPC11 RNF168 PRKAA1 FLNC CBX5 RPS15A CPED1 BMPR2 RPS17 MAP2K3 CRIM1 RAMP1 KIF13A MTR ELL2 COL12A1 PGGHG FXYD5 MS4A6A TIMM10 PISD RPS24 PCYOX1 CCNY ATP6V0D1 NDUFAF8 IPO7 ABL2 DLGAP4 ADIPOR1 LUC7L GM2A CDC16 C12orf75 MZT2B MRPL33 DYNLT3 PRDM1 TSC22D2 FCHO2 PPP1R14B GPX1 GALNT10 AHNAK RPN1 CSF1R NRIP1 SASH1 CHD9 LARP4B CD55 ATP5MF ZNF652 RBFOX2 PREPL PFKL RPF2 CCL18 C19orf53 MRPL23 TMEM165 ZFAND5 ANXA5 ACTR2 PCSK7 ATF4 ZFP36 PPP1R15B TDP2 MPHOSPH8 PARM1 HNRNPR ANKRD36C THOC2 TTC1 SUB1 GNAS KLF9 ARL8B SEC62 TSC22D3 SLC39A8 BTG2 PPP4R3A RBM25 HLA-DRB1 CCT4 SMAD4 S100A11 NIPBL MAP7D1 PLAU SMURF2 APOL1 OSBPL8 CLTC KPNB1 SESN3 UGDH PDZD8 CREM VSIG4 SF3B2 SIN3A SNRPF LAMTOR2 RPLP2 HEPH GK CREBBP CSF3R UBE2I ARMCX3 KDM7A MPV17 ONECUT3 MYL4 NOSIP CCDC59 MDH1 DFFA NIBAN1 PSMA4 TRABD2A ETS1 CISD3 TMED2 TRIM8 AP3S1 HLA-DRB5 PTPN11 NQO2 RAB14 IRS2 EPAS1 PURA CD14 ATXN10 TRIM44 CHD1 H2AC19 BAZ1B FAM133B FBXW7 ARHGAP18 GLG1 NBL1 SMIM14 ADH1C HADHA SOD2 USP10 PAFAH1B2 MATN2 SEC14L1 AMD1 APLP2 CMAS DNAJB6 CHMP2A RASSF5 DUSP23 IFI27L2 RNF115 SDF2L1 CTR9 PSMD6 EIF5B ATP5F1A IFI27 GNA13 RDX PCF11 UBE2N GTF2F2 MAP1LC3B UHRF2 MYDGF INSR ZNF644 ATP6V1A LAIR1 SQSTM1 SYF2 PNN TAX1BP1 ACTG2 PAPSS2 ZNF324 PXK TNIP2 MACROH2A1 NFKBIZ MLEC FMC1-LUC7L2 CHCHD1 SP100 CAP1 CXCL8 RPL35A DNAJC2 MXD4 SF3B3 DNPEP MAD2L2 MANF LSM14A MAPK6 LHFPL2 CXCL2 IFNGR1 PTPN14 PTGES3 RNASE1 AKAP12 VGLL3 TCAP RAD50 OSTC UHMK1 TMEM41B SECISBP2L SNW1 IL6 NFATC4 IKBIP DPM3 RCAN1 EMC4 KYNU MMADHC SFT2D1 RPL13A PSMB4 ZFC3H1 RRP15 MRPL1 ANGPT1 ADAM33 GRPEL1 FNIP1 SLC11A2 DMD PRDX1 KANK2 PLBD2 DNAJC5 DCTN2 RPL22 YY1AP1 ANKZF1 AP2B1 GPBP1 CXCL14 SP3 ARCN1 STRAP DUSP2 SAMHD1 BPNT2 NCOR2 RASSF2 PSMG2 NEBL ELP2 RBM3 IDS KIAA0930 CDC42BPA USP9X KAT6A CD74 CTNNA1 CHLSN GATAD2A RCSD1 EIF2B4 MAP2K1 RHOG AP2S1 CCL3L3 HDLBP SLC39A1 COPS6 ITPK1 EIF2S1 DGKA ZNF397 CLK3 RBMS1 PKD2 EIF3I SLA TNNC1 EWSR1 MRPL36 TMSB10 RBM6 IFI44L PKP4 TERF2IP SMOC2 SON BCL6 HNRNPA2B1 SGK1 RBPMS DPT PDGFRA PHACTR4 GSTP1 AAK1 MRC1 GRN PAWR WAC FBLN5 PNISR ZHX1 CXCL3 CCN5 YKT6 NRIP3 EIF5A MTCH2 EMP3 NOTCH3 ECRG4 ELOVL5 NSMCE1 TRIM41 SLC38A1 TOR1AIP1 TARS1 FCER1G CDH5 RBM17 HSPA1B TAF11 GLRX5 CDK2AP2 NENF HIF1A ATN1 SIK3 RUNX1 FCN1 DENND5A GON4L ACTN2 OGA LEO1 VWF ACOT9 EIF2S2 HMOX1 ZNF638 GAPDH VAMP8 TPP1 CSNK1D MYLK CTBP2 SRPRA COPB2 COL3A1 RPSA ANAPC13 RTN4 TNF UBE2J1 PTOV1 RAB8A ANXA1 OLR1 SERPINB1 TKT RND3 YWHAQ UBAC2 DDX42 CAPNS1 TNFAIP6 PLEKHH2 KLHL24 SPARCL1 HNRNPU PRRX1 PTGER4 ACTA1 TIMM17A TAF7 ISG15 RANGAP1 RPL6 COX6B1 FOS COPRS HCST NFKB2 NAP1L4 CD84 CRISPLD2 B4GALT1 FBLN1 CFHR1 POLR2G ZC3H13 HSPH1 YBX1 IER3IP1 EIF4A2 C6orf89 SCAND1 IER5 COL4A1 MAPRE1 NDUFB3 SENP6 BLVRB HECA ATP5IF1 MAP1B PDS5B HSPA4 CAPZA1 RAB21 SMIM29 SH3GLB1 NDUFS8 TAF3 ITGAX DIO2 ILF3 BTG1 SPAG9 MIDN PCNX1 PDCD5 PURB TMED7 ETFA LIPA AKNA CXCR4 ADH5 HERC2 NR4A3 SLK NAP1L1 WASF2 DAZAP1 DCAF13 ECHS1 OAZ1 SEC61B AKAP8 IVNS1ABP DYNLRB1 KRT17 DAAM1 IL10RA UBC CALM1 SLC25A4 CPEB2 S100A4 ZNF106 SLC38A2 MTUS1 TRIP6 MIS18BP1 RAP2A EIF4H CANX NUP153 AKAP11 UBE2L3 RTRAF BGN CPSF6 CCL20 ARHGEF40 SAMD4A RGCC UBXN1 PSMC5 STEAP1 CHD2 PAF1 TNFRSF1B EFTUD2 GMFG SYNPO GPCPD1 SDCBP ARHGEF10L TLN1 CUL4A FPR1 PSMD8 DOT1L MGST1 REV3L MKNK2 NDUFA13 PFKFB3 SRSF3 VASP SNRNP27 HLA-B CHST12 VEGFA CCDC3 MRPL13 MXRA7 TMEM170A FMNL2 CRLF1 MFHAS1 CHRAC1 TLR2 BLOC1S6 DEPP1 CFH ANKLE2 EXOSC4 TPST1 IRAK1 DIS3L TXLNA RPL19 POLE4 FIBP RESF1 PRXL2A PTX3 CD59 C1QB RAB18 CFDP1 PPP4R3B DENND4A FBXW11 CSTB MYOF MYO10 NUPR1 DUSP5 FNDC3A NBDY TSPYL2 COPB1 ARFRP1 RNF6 ABCA1 NKTR PHLDB2 HMGB1 PPP2R3C USP12 SELENOS RPS9 NAA15 YPEL5 AP1S2 ALDH2 CXCL5 EIF3J SURF4 NEK7 NDUFA5 FER HBB MCM4 UBALD2 FGR LRRFIP2 TMSB4X ABLIM1 OTUD4 PBX1 ERH FAM114A1 GPAA1 YARS1 MRAS AP1B1 RPL23 RNF19B CCL5 SLC4A7 TAOK3 DDX17 C5AR1 COL8A1 SHOC2 CTNNBL1 MB WDR43 COX6A2 VAT1 MSRB3 EIF1B WASHC2C SEC11A PPP3CB PAPOLA NAMPT PTGIS PHACTR2 HNRNPD HIVEP1 PSMD13 STAG2 ZC3H7A DPH3 PLAGL1 RRAS ASH1L UBE2D1 EGR1 PPP1R18 OST4 NDUFS3 SH2B3 NTRK2 GOLGB1 DNAJC6 ELN TAGLN UBE2G2 STX16 SFSWAP BROX LTBP4 EFEMP1 SUGP2 NUP62 HEY1 CSNK1A1 PTPRS CLEC4E IPO5 CTSL RPL22L1 PAFAH1B1 ZCCHC24 SERPINB2 SNRPD3 LAMB2 DHX36 TCEAL9 ZNF146 COA3 CTSC C1S FTL MEDAG GPRC5C E2F4 CNN1 HBA2 RPS23 TFG TOR1A CHD4 SMC3 SRPRB ATP6V0B KIF1B FIS1 SELENOF EIF1 ATP6V0E1 CWF19L2 TM9SF2 TYROBP ABCA7 AIF1 DUSP1 OTUD7B SERF1A ARHGEF17 LRRC59 GTF2F1 AREG MXD1 CCT3 WASHC3 TMEM245 NDUFA1 OCIAD1 DLC1 LGI4 PSMC6 CCNL1 PUM2 NDUFV1 FNIP2 UBAP2L SKI UQCR11 RGS12 ELAVL1 PHACTR1 ST13 ITFG2 ADI1 LUZP1 SERPINB6 DNAJB11 HINT1 GNE FNDC3B CHMP5 NDUFB9 MYO9A CD86 CUL5 PABPC3 MDM4 PPP1R7 STX3 ITSN1 SLC39A14 ACTG1 COXFA4L3 ARF3 COL15A1 CMIP PLXNC1 LYN CIAO2B JAM3 PTRH2 MRPS18B IGFBP3 IARS2 RPS4Y1 PPT1 ANKRD36 BASP1 LMOD1 NPL BHLHE40 STIM2 PARP14 SSH2 ITK TXNIP FBXL5 MRPS35 RPS27 HOOK3 KDM6B NME1 PSMD1 UACA NSMAF DNTTIP2 RPS5 TRMT10C DCTN3 FRA10AC1 ATP2B4 IRAG1 CYB5R4 FABP5 TMA16 ZFAND2A STK17B ABRACL RASA3 ABCE1 BAZ2A LPP ZFTRAF1 FAU NSUN2 SERBP1 GGT5 NCOA4 CCDC93 PDXK ARHGEF12 EIF4A3 MOCS2 RANBP2 PRRC2B ZCRB1 KCTD12 PA2G4 SMARCE1 DYM TPI1 GNPNAT1 SBDS OPA1 TBCB DICER1 TCP1 TGFBR2 SVIP CPVL KAT6B DDX21 PGK1 MSN WBP4 SSR3 GNAI2 SEC61G CDK5RAP2 RPS3 PPP1CB JTB SNRPD1 AAMP S100A13 CDC42EP3 SREK1 UBQLN2 RALGAPA2 PCDH7 CHST15 HSD17B10 RASGRP3 CHD8 ZNRD2 DYNC1LI1 SSU72 NECAP2 SEMA4D SPTBN1 BMS1 MARF1 MVD GADD45B MKKS ANXA11 ADAMTS9 RSBN1L GNG11 GDI2 GRK5 IL1B WIPF1 CNIH1 SORL1 RNH1 ARL5A ELF1 YTHDC1 PIKFYVE XIAP ACKR3 PTP4A2 PSMB7 BCCIP SYNJ2BP KIF19 DDB1 MFGE8 CIRSR CREG1 TUT7 PGF KRT18 KLF13 ESF1 ANAPC5 FLT1 PPM1K UQCRHL GDI1 SMIM3 RPL18A NPTN RAB34 CYSTM1 HIGD2A TIMP3 ARFGEF1 ANP32B CSRNP1 ARF4 PPP1R2 VPS39 PHAX SMS IST1 S100A8 ITPR1 CDC42 SEPTIN11 UQCC2 CLU LZTR1 RPL26L1 IREB2 MTDH CLDND1 PRKDC GGCT KATNBL1 BNIP2 NDUFS1 BACH1 RAI14 TXNDC12 ANTXR1 UCHL1 SATB1 CRK PPIF NDUFS2 MR1 STAT1 MBD3 CLEC7A CNOT9 KMO PTK2 SERP1 DNAJB1 BTG3 HIVEP2 SVIL PLAUR BCL2L11 GLRX GGA1 GLS ARHGAP21 C1QA CELF2 SUSD6 TMEM208 CNRIP1 PHLDA1 VEGFB SIRAL2 FOXO3 LCP2 LUM EPB41L2 RILPL2 PICALM CBX3 PAK2 CHIC2 UBE2Q2 MGAT4A MGP SIL1 DCTN6 SHISA5 SF3B6 ZNF292 CCL3 YAF2 EFHD1 THBS2 TPM2 USP34 SYAP1 REXO2 HP1BP3 RPL4 TUBA1A RPGR GSN MSL1 DDR2 TMEM123 KRT10 BCAS2 SAT1 SH3GL1 PFDN5 CD44 NDUFS5 STK38L PDIA6 PKM HIGD1A CDC5L MYL3 RNPS1 RABAC1 SRGAP1 TAGLN2 AP2M1 PYGL CPE IMPDH2 NFIB RAB10 ADM PFN1 TCF25 UXS1 DKK3 BAP1 GTF3A SERPING1 ITGB1BP1 G3BP1 ETV3 ZNF326 BRD2 PTGS2 PCDH17 PTBP3 VAMP2 SLC25A37 DUSP6 NAA38 AQP1 ADNP2 AUP1 METRNL FAM50A ACTA2 EBNA1BP2 MMP19 SLC25A6 NELFE GTF3C6 CUEDC2 SRSF10 GNG12 MYADM RGL2 COL14A1 USP47 CTSB MIER1 SNRPN RAB3GAP1 ITPR2 PRPF38B HNRNPK FLNA OMD EEA1 ATP5MJ NACA MYL7 RFC1
